Paper: PMC11610224
Source: Rummagene, which extracts columns of genes from supplementary tables. Genes are given as human symbols even where the study used another organism, and not in the table's order.

Column: 13059_2024_3438_MOESM2_ESM.xlsb-Oncopanel-Unnamed_9
Genes (192): AASDH, ABL2, ACTB, ADGRA2, AKT1, ALK, ALOX12B, ARHGAP35, ARID1B, ARID2, ASXL2, AXIN1, BCR, BLM, BMPR1A, BRCA1, BRCA2, BRD10, BRD4, CAD, CARD11, CBL, CCAR1, CCN6, CDK12, CHD1, CHD3, CHD8, CIC, COL7A1, CSF3R, CTNNA1, CTR9, CUX1, CYP17A1, DDR1, DDR2, DIS3, DNMT3B, EGFL7, EPHA3, EPHB1, ETV5, EXT2, FANCI, FANCL, FAT1, FAT3, FBXW7, FES, FGF4, FGFBP1, FGFR1, FGFR2, FGFR4, FLI1, FLT3, FN1, FOXA1, FOXA2, FOXE1, G6PD, GATA2, GATA6, GLI2, GLI3, GNAS, GPC3, GRIN2A, GRM3, H3-3A, HCFC1, HFE, HGF, HLA-A, HLA-B, IFNGR1, IGF1R, IGF2R, ING1, INPP4A, INPPL1, IRF4, IRS2, ITK, JAK1, JAK2, JAK3, JMJD1C, KAT6A, KDM5C, KDR, KLHL6, KMT2A, KMT2B, KMT2C, KMT2D, LATS1, LATS2, LMNA, LRP1B, LRRK2, LZTR1, MAML2, MAP2K1, MAP3K1, MAP3K3, MAP3K4, MAP4K3, MAPK8IP1, MDC1, MGA, MLH1, MN1, MYH9, NCOR2, NEDD4L, NFKBIA, NOTCH1, NOTCH2, NRG1, NUP98, PABPC1, PAK5, PARP1, PARP4, PHOX2B, PIK3C2B, PIK3CB, PIK3CD, PIK3CG, PIK3R2, PIK3R3, PIM1, PLCG1, PLCG2, PMS1, POLD1, POLE, POLH, PPM1D, PRF1, PRKDC, PTCH1, PTPRB, PTPRD, PTPRS, RAD50, RANBP2, RECQL4, RET, RIT1, ROS1, RPS6KA4, RUNX1, RUNX1T1, RYR1, SACS, SBDS, SDHA, SERPINA1, SERPINB3, SETD2, SETDB1, SGK1, SLC25A13, SLX4, SMARCA2, SMARCB1, SMO, SOX9, SPTA1, TCF12, TCF3, TCHHL1, TET1, TJP2, TMPRSS2, TPX2, TRAF7, TRIO, TYMS, UBR5, UGT1A8, USP9X, WAS, WNK1, XPO1, ZBTB2, ZFP36L1, ZNF703, ZNRF3

Column: 13059_2024_3438_MOESM4_ESM.xlsb-categories-Table_S3_Drug-gene_interactions_and_potential_druggability_from_the_Drug_Gene_Interaction_Database_for_genetic_dependencies_in_ATRT_cells
Genes (242): ACACA, ACLY, ACTR5, ADAM23, ADAR, ADH4, AKAP13, ANKRD17, ARID4B, ASH2L, ATIC, ATP13A1, ATP1B3, ATRX, ATXN7, BIRC2, BLM, BRD9, CABIN1, CAPZA2, CBLB, CCND2, CCND3, CCNF, CCS, CD44, CDH2, CDK12, CDK4, CDK6, CENPF, CHKA, CNOT10, CNOT7, COQ6, COX4I1, COX6B1, CRISP3, CTC1, CTDNEP1, CTDSP1, CUL5, DCAF1, DERL1, DHFR2, DNA2, DNAJB6, DPY30, DUSP1, DYRK1A, EDNRA, EED, ERBB2, ERBB4, ERCC4, EZH2, FAAP100, FABP6, FANCB, FANCD2, FANCI, FBXO11, FDFT1, FECH, FERMT2, FGFR2, FPGS, FTO, FUBP1, G6PD, GADD45GIP1, GART, GCLC, GFM2, GFPT1, GID4, GMNN, GPI, GPX4, GSK3B, H1-4, HELQ, HNRNPA1, HSPA8, ILK, INPP5K, ISG15, ITGA2, ITGB5, JTB, KAT2A, KDM1A, KDM3B, KDM6A, KDSR, KEAP1, KLF4, KMT5A, KNTC1, LCMT1, LDB1, LIG4, LIN37, LRP6, LTO1, MAP3K2, MAP3K7, MAPK14, MAPRE1, MCMDC2, MCOLN3, MDM2, MDM4, MEAF6, MECR, MEN1, MICAL2, MS4A2, MTCH2, NABP2, NFE2L2, NFIA, NIPBL, NKTR, NME6, NSDHL, NSMCE4A, NUP58, OGA, OR2L3, OR7E24, OTUD5, OVCH1, PA2G4, PAK2, PCGF2, PCNT, PDE12, PDS5A, PGGT1B, PHF2, PHIP, PLA2G12B, PMVK, POLE3, POLR2A, POU2F1, PPM1D, PPOX, PPP2R2A, PPP2R5D, PRCC, PRKAR1A, PRKDC, PRMT7, PSME3, PTAR1, PTGER4, PTP4A1, PTPN11, PTPN2, PTTG1, RAD50, RECQL4, RER1, RFK, RHEB, RHOA, RIF1, SDHB, SENP1, SEPHS1, SEPTIN7, SFXN1, SHC1, SHOC2, SLC22A10, SLC25A1, SLC25A28, SLC30A9, SLC33A1, SLC35A1, SLC35B2, SLX4, SMARCA4, SMARCD1, SMCHD1, SNAP23, SOCS3, SPNS1, SRD5A3, ST3GAL3, STAG2, STUB1, SUDS3, SUMO1, SURF1, SUV39H2, SUZ12, TADA1, TADA2B, TAF4, TAF6L, TBL1XR1, TGIF1, TIMM17A, TIPRL, TLK2, TLR2, TNPO1, TOMM70, TOP1MT, TRIM37, TUBB8, TXNRD1, UBA6, UBE2C, UBE2T, UBE2V1, UHRF1, UQCR10, UQCR11, USO1, USP1, VAC14, VDAC2, VKORC1L1, VRK1, WAPL, WASHC1, WDR73, WRAP53, XRCC4, YAP1, YME1L1, ZEB1, ZEB2, ZFP36L1, ZNF217, ZNF268, ZNF675, ZNHIT1

Column: 13059_2024_3438_MOESM4_ESM.xlsb-interactions-Table_S3_Drug-gene_interactions_and_potential_druggability_from_the_Drug_Gene_Interaction_Database_for_genetic_dependencies_in_ATRT_cells; 13059_2024_3438_MOESM4_ESM.xlsb-interactions-Unnamed_1; 13059_2024_3438_MOESM4_ESM.xlsb-interactions-Unnamed_3
Genes (109): ACACA, ACLY, ADH4, ARL5B, ATIC, ATP1B3, ATRX, B4GALT3, BIRC2, BLM, CBLB, CCND2, CCND3, CD44, CDK12, CDK4, CDK6, CHKA, CIP2A, COX4I1, COX6B1, CTDSP1, DHFR2, DUSP1, DYRK1A, EDNRA, EED, ERBB2, ERBB4, EZH2, FABP6, FDFT1, FECH, FGFR2, FPGS, FTH1, FUBP1, G6PD, GART, GATB, GCLC, GPI, GPX4, GSK3B, HSPA8, ISG15, ITGA2, ITGB5, KAT2A, KDM1A, KEAP1, LCMT1, MAP3K2, MAP3K7, MAPK14, MCOLN3, MDM2, MS4A2, NARS2, NDUFA1, NDUFA9, NDUFAF4, NDUFB11, NDUFB5, NDUFS1, NDUFS8, NDUFV1, NDUFV2, NFE2L2, NSDHL, NUBPL, OGA, PAICS, PAK2, PAPOLA, PCYT1A, PGGT1B, PMVK, POLE3, PRKAR1A, PRKDC, PSME3, PTDSS2, PTGER4, PTP4A1, PTPN11, RAD50, RHEB, RHOA, SDHB, SLC25A1, SMARCA4, SRD5A3, STAG2, TFAP2A, TLR2, TOP1MT, TRIT1, TUBB8, TUFM, TXNRD1, UQCR10, UQCR11, USP1, VDAC2, VKORC1L1, WRAP53, XRCC4, ZEB1
